Gene lists read by software from the paper's tables and supplementary files (Rummagene). Names were converted to human gene symbols, whatever the organism studied; row order is not kept.

Genes (9): CYP4F2, CYP2C19, CYP2C9, CYP1A2, CYP1B1, CYP2C8, CYP2U1, CYP1A1, CYP4A11
Column: 41598_2025_5179_MOESM13_ESM.xlsx-Supplementary_Table_3-Unnamed_137

Genes (15): TBXAS1, PTGDS, CYP8B1, PTGIS, HPGDS, PTGS2, PTGR2, PTGS1, CBR1, PRXL2B, PTGES3, PTGES, PTGES2, AKR1C3, HPGD
Column: 41598_2025_5179_MOESM13_ESM.xlsx-Supplementary_Table_3-Unnamed_138

Genes (6): PECR, PHYH, SLC27A2, HACL1, SLC25A17, ALDH3A2
Column: 41598_2025_5179_MOESM13_ESM.xlsx-Supplementary_Table_3-Unnamed_139

Genes (9): HSD17B4, ACOXL, AMACR, ACOT8, ACOX3, CRAT, ACOX2, SCP2, CROT
Column: 41598_2025_5179_MOESM13_ESM.xlsx-Supplementary_Table_3-Unnamed_140

Genes (11): ACOT4, ACAA1, ACOX1, HSD17B4, ECI2, DECR2, ABCD1, ACOT8, ACOT6, MLYCD, EHHADH
Column: 41598_2025_5179_MOESM13_ESM.xlsx-Supplementary_Table_3-Unnamed_141

Genes (24): ACSL6, SLC27A3, HSD17B3, ACSL3, ELOVL3, HACD3, TECR, ACSL4, HACD4, ACSBG2, ACSF3, ELOVL2, TECRL, HACD2, HACD1, ELOVL6, ELOVL4, ACSBG1, HSD17B12, ELOVL5, ACSL1, ELOVL1, ELOVL7, ACSL5
Column: 41598_2025_5179_MOESM13_ESM.xlsx-Supplementary_Table_3-Unnamed_142

Genes (5): MCEE, PCCA, MMUT, MMAA, PCCB
Column: 41598_2025_5179_MOESM13_ESM.xlsx-Supplementary_Table_3-Unnamed_143

Genes (5): ACADL, HADHA, ECHS1, HADH, HADHB
Column: 41598_2025_5179_MOESM13_ESM.xlsx-Supplementary_Table_3-Unnamed_146

Genes (6): HADHA, ECHS1, ACADM, MECR, HADHB, HADH
Column: 41598_2025_5179_MOESM13_ESM.xlsx-Supplementary_Table_3-Unnamed_147

Genes (5): ACADM, HADHB, HADHA, HADH, ECHS1
Column: 41598_2025_5179_MOESM13_ESM.xlsx-Supplementary_Table_3-Unnamed_148

Genes (5): HADH, ACADS, HADHA, HADHB, ECHS1
Column: 41598_2025_5179_MOESM13_ESM.xlsx-Supplementary_Table_3-Unnamed_149

Genes (5): ACADS, ECHS1, ACSM6, ACSM3, HADH
Column: 41598_2025_5179_MOESM13_ESM.xlsx-Supplementary_Table_3-Unnamed_150

Genes (6): DECR1, HADHA, ACADM, ACADL, ECI1, HADHB
Column: 41598_2025_5179_MOESM13_ESM.xlsx-Supplementary_Table_3-Unnamed_151

Genes (24): PPP1CB, PPP1CA, LIPE, FABP3, CAV1, MGLL, ABHD5, PRKACA, PNPLA4, PPP1CC, PRKACB, FABP1, FABP4, FABP2, GPD2, FABP9, PLIN3, FABP6, PLIN1, PNPLA5, PRKACG, FABP7, FABP5, FABP12
Column: 41598_2025_5179_MOESM13_ESM.xlsx-Supplementary_Table_3-Unnamed_152

Genes (13): LPIN1, MOGAT2, GPAM, DGAT2, LPIN3, LPIN2, GK, GPAT2, MOGAT1, MOGAT3, GK2, AGMO, DGAT1
Column: 41598_2025_5179_MOESM13_ESM.xlsx-Supplementary_Table_3-Unnamed_153

Genes (6): ALOX5AP, HPGD, ALOX5, PTGR1, ALOX12, LTC4S
Column: 41598_2025_5179_MOESM13_ESM.xlsx-Supplementary_Table_3-Unnamed_154

Genes (6): CYP1A2, CYP3A4, CYP2D6, CYP2C8, CYP2C9, CYP2E1
Column: 41598_2025_5179_MOESM13_ESM.xlsx-Supplementary_Table_3-Unnamed_157

Genes (5): HPGD, LTA4H, GPX4, ALOX5, ALOX15
Column: 41598_2025_5179_MOESM13_ESM.xlsx-Supplementary_Table_3-Unnamed_161

Genes (6): MTAP, GOT1, MRI1, ENOPH1, ADI1, APIP
Column: 41598_2025_5179_MOESM13_ESM.xlsx-Supplementary_Table_3-Unnamed_168

Genes (6): TST, SQOR, ETHE1, TSTD1, SLC25A10, SUOX
Column: 41598_2025_5179_MOESM13_ESM.xlsx-Supplementary_Table_3-Unnamed_169

Genes (5): DDC, ASMT, TPH1, AANAT, TPH2
Column: 41598_2025_5179_MOESM13_ESM.xlsx-Supplementary_Table_3-Unnamed_172

Genes (8): MAT1A, HNMT, CBS, AHCY, NNMT, SCLY, GNMT, CTH
Column: 41598_2025_5179_MOESM13_ESM.xlsx-Supplementary_Table_3-Unnamed_174

Genes (94): RPL22L1, PSTK, RPL6, RPL19, RPL5, RPS18, RPL14, RPS28, RPL30, RPS4Y2, RPS27L, SEPHS2, RPL38, RPS5, RPL28, RPS27, RPL12, RPS21, RPS23, RPS17, RPL36AL, RPL39, RPL26, RPL39L, RPL3L, RPS7, RPL7, RPL24, SEPSECS, RPS3A, RPS11, RPL21, RPS15A, RPL27, RPS12, RPS26, RPS9, RPL35A, RPS4X, RPL13A, RPS24, RPS6, RPS10, RPL35, SARS1, RPS20, RPL8, UBA52, RPL10L, RPS29, RPS16, RPS4Y1, RPL31, RPLP2, RPL10, FAU, RPS25, RPL3, RPLP0, RPS15, RPL26L1, RPL18, EEFSEC, RPL41, RPL27A, RPS2, RPL9, RPL10A, RPL22, RPL34, RPLP1, RPL29, RPS8, RPL17, RPS13, RPL15, RPL37A, RPL7A, RPSA, RPL13, RPS3, RPL36A, RPS27A, RPL32, RPL11, RPL18A, RPL36, RPL37, RPS14, RPL4, SECISBP2, RPL23A, RPS19, RPL23
Column: 41598_2025_5179_MOESM13_ESM.xlsx-Supplementary_Table_3-Unnamed_177

Genes (51): PSMF1, PSMA4, PSMC3, PSMA8, PSMD8, PSMD9, PSMB9, ODC1, OAZ2, PSMB7, PSME3, AZIN1, PSMB2, PSMD4, PSMA3, PSMA7, PSMB3, PSME1, PSMB11, PSME2, PSMD12, PSMC1, PSMD11, PSMA6, PSMB6, PSMB4, PSMC2, PSME4, SEM1, OAZ1, PSMD5, PSMD2, PSMA2, PSMD6, PSMC5, PSMB10, PSMB1, PSMB8, PSMD14, PSMB5, PSMD1, PSMD3, PSMD13, PSMC6, OAZ3, NQO1, PSMC4, PSMD10, PSMA5, PSMD7, PSMA1
Column: 41598_2025_5179_MOESM13_ESM.xlsx-Supplementary_Table_3-Unnamed_179

Genes (5): TYRP1, TYR, OCA2, DCT, SLC45A2
Column: 41598_2025_5179_MOESM13_ESM.xlsx-Supplementary_Table_3-Unnamed_183

Genes (6): SARDH, CHDH, SLC44A1, ALDH7A1, DMGDH, BHMT
Column: 41598_2025_5179_MOESM13_ESM.xlsx-Supplementary_Table_3-Unnamed_184

Genes (10): SLC25A2, NAGS, SLC25A15, NMRAL1, ASS1, ASL, CPS1, ARG1, OTC, ARG2
Column: 41598_2025_5179_MOESM13_ESM.xlsx-Supplementary_Table_3-Unnamed_185

Genes (21): ACAD8, ACAT1, BCAT1, ECHS1, MCCC1, ACADSB, BCAT2, HIBCH, DBT, HSD17B10, PPM1K, HIBADH, DLD, BCKDK, ALDH6A1, BCKDHB, MCCC2, BCKDHA, IVD, SLC25A44, AUH
Column: 41598_2025_5179_MOESM13_ESM.xlsx-Supplementary_Table_3-Unnamed_187

Genes (8): AMDHD1, HNMT, UROC1, HDC, CARNMT1, CARNS1, HAL, FTCD
Column: 41598_2025_5179_MOESM13_ESM.xlsx-Supplementary_Table_3-Unnamed_188

Genes (12): SLC25A21, DLST, DLD, PIPOX, AADAT, GCDH, HYKK, ALDH7A1, OGDH, PHYKPL, CRYM, AASS
Column: 41598_2025_5179_MOESM13_ESM.xlsx-Supplementary_Table_3-Unnamed_189

Genes (14): KYAT3, SLC36A4, KYNU, TDO2, AFMID, KYAT1, IDO2, AADAT, ACMSD, HAAO, SLC3A2, KMO, SLC7A5, IDO1
Column: 41598_2025_5179_MOESM13_ESM.xlsx-Supplementary_Table_3-Unnamed_190

Genes (11): SLC6A11, CKMT1B, CKMT1A, CKB, SLC6A12, GAMT, CKMT2, SLC6A7, GATM, SLC6A8, CKM
Column: 41598_2025_5179_MOESM13_ESM.xlsx-Supplementary_Table_3-Unnamed_192

Genes (5): GSTZ1, HGD, HPD, FAH, TAT
Column: 41598_2025_5179_MOESM13_ESM.xlsx-Supplementary_Table_3-Unnamed_194

Genes (6): QDPR, PCBD1, IL4I1, ASRGL1, KYAT1, PAH
Column: 41598_2025_5179_MOESM13_ESM.xlsx-Supplementary_Table_3-Unnamed_195

Genes (11): FOLH1, GOT2, ASPG, GADL1, SLC25A12, ASPA, ASPNAT, SLC25A13, GOT1, NAALAD2, ASNS
Column: 41598_2025_5179_MOESM13_ESM.xlsx-Supplementary_Table_3-Unnamed_196

Genes (14): RIMKLB, OAT, PYCR1, GLS2, GOT2, KYAT1, GLUD2, GLUL, GLS, GLUD1, PYCR2, PYCR3, ALDH18A1, RIMKLA
Column: 41598_2025_5179_MOESM13_ESM.xlsx-Supplementary_Table_3-Unnamed_197

Genes (9): SRR, PHGDH, SERINC4, SERINC1, SERINC2, PSAT1, SERINC3, PSPH, SERINC5
Column: 41598_2025_5179_MOESM13_ESM.xlsx-Supplementary_Table_3-Unnamed_199

Genes (28): ST3GAL2, KERA, LUM, B3GNT2, B4GALT5, B3GNT3, B4GAT1, B3GNT7, ACAN, B4GALT3, CHST2, OMD, B4GALT2, CHST6, ST3GAL6, OGN, ST3GAL4, SLC35D2, B4GALT4, PRELP, ST3GAL3, CHST1, CHST5, ST3GAL1, B4GALT6, B3GNT4, B4GALT1, FMOD
Column: 41598_2025_5179_MOESM13_ESM.xlsx-Supplementary_Table_3-Unnamed_200

Genes (13): GALNS, KERA, GLB1L, GNS, OGN, HEXB, ACAN, FMOD, HEXA, PRELP, OMD, GLB1, LUM
Column: 41598_2025_5179_MOESM13_ESM.xlsx-Supplementary_Table_3-Unnamed_201

Genes (26): CSPG4, B3GAT1, GPC1, CSPG5, XYLT2, BCAN, GPC5, HSPG2, GPC6, SDC2, SDC3, B3GALT6, VCAN, GPC2, NCAN, BGN, AGRN, SDC4, B3GAT2, B4GALT7, DCN, B3GAT3, GPC3, SDC1, GPC4, XYLT1
Column: 41598_2025_5179_MOESM13_ESM.xlsx-Supplementary_Table_3-Unnamed_202

Genes (31): NDST3, EXT1, SDC4, HS3ST1, NDST2, AGRN, GPC4, HS6ST1, SDC3, HS3ST5, SDC2, GPC1, GPC3, HS3ST4, GPC6, GPC2, HS3ST3B1, GPC5, NDST1, EXT2, HS3ST2, HS3ST3A1, HS6ST3, SLC35D2, NDST4, HS3ST6, HSPG2, HS6ST2, HS2ST1, SDC1, GLCE
Column: 41598_2025_5179_MOESM13_ESM.xlsx-Supplementary_Table_3-Unnamed_203

Genes (22): GLB1L, HGSNAT, SDC2, SDC3, GLB1, SGSH, IDUA, HPSE, NAGLU, GPC5, GUSB, GPC2, GPC1, SDC4, HPSE2, GPC6, GPC3, HSPG2, AGRN, SDC1, GPC4, IDS
Column: 41598_2025_5179_MOESM13_ESM.xlsx-Supplementary_Table_3-Unnamed_204

Genes (20): BCAN, CHSY1, CHST7, CHPF, CHSY3, BGN, CSPG5, CSGALNACT2, CHST11, CHPF2, DCN, CHST12, CHST9, NCAN, CSPG4, CHST15, CSGALNACT1, CHST3, VCAN, CHST13
Column: 41598_2025_5179_MOESM13_ESM.xlsx-Supplementary_Table_3-Unnamed_205

Genes (11): VCAN, DSEL, DCN, NCAN, UST, DSE, BGN, CSPG4, CHST14, BCAN, CSPG5
Column: 41598_2025_5179_MOESM13_ESM.xlsx-Supplementary_Table_3-Unnamed_206

Genes (14): HEXB, NCAN, HYAL1, CSPG5, BCAN, HEXA, IDUA, ARSB, HYAL3, CSPG4, BGN, VCAN, IDS, DCN
Column: 41598_2025_5179_MOESM13_ESM.xlsx-Supplementary_Table_3-Unnamed_207

Genes (5): ABCC5, HAS3, CEMIP, HAS1, HAS2
Column: 41598_2025_5179_MOESM13_ESM.xlsx-Supplementary_Table_3-Unnamed_208

Genes (12): STAB2, HYAL2, GUSB, CHP1, HEXB, CD44, HEXA, HYAL1, LYVE1, HYAL3, HMMR, SLC9A1
Column: 41598_2025_5179_MOESM13_ESM.xlsx-Supplementary_Table_3-Unnamed_209

Genes (5): ALDH1A1, ALDOB, KHK, GLYCTK, TKFC
Column: 41598_2025_5179_MOESM13_ESM.xlsx-Supplementary_Table_3-Unnamed_211

Genes (5): DCXR, XYLB, CRYL1, SORD, AKR1A1
Column: 41598_2025_5179_MOESM13_ESM.xlsx-Supplementary_Table_3-Unnamed_213

Genes (31): NUP98, GCK, SEC13, NUP107, NUP160, AAAS, NUP88, NUP188, NUP205, NUP50, NDC1, NUP43, NUP42, NUP85, SEH1L, GCKR, NUP155, NUP58, NUP214, NUP210, NUP133, NUP153, NUP35, NUP54, NUP62, RANBP2, NUP93, TPR, NUP37, RAE1, POM121
Column: 41598_2025_5179_MOESM13_ESM.xlsx-Supplementary_Table_3-Unnamed_214

Genes (12): PPP2R5D, PPP2CA, PFKFB4, PRKACG, PFKFB1, PPP2R1A, PFKFB3, PRKACB, PFKFB2, PPP2CB, PPP2R1B, PRKACA
Column: 41598_2025_5179_MOESM13_ESM.xlsx-Supplementary_Table_3-Unnamed_215

Genes (35): ENO2, G6PC1, PGK2, PGAM1, SLC25A1, GOT1, SLC25A11, SLC25A12, PC, SLC25A10, PGAM2, PCK2, ALDOA, FBP1, GAPDHS, SLC25A13, ALDOC, SLC37A2, ENO1, ALDOB, G6PC3, FBP2, TPI1, SLC37A4, GOT2, GAPDH, ENO3, G6PC2, GPI, ENO4, MDH1, MDH2, SLC37A1, PCK1, PGK1
Column: 41598_2025_5179_MOESM13_ESM.xlsx-Supplementary_Table_3-Unnamed_216

Genes (14): GBE1, UBA52, UBB, UGP2, UBC, RPS27A, EPM2A, PPP1R3C, NHLRC1, GYG2, PGM1, GYG1, GYS2, GYS1
Column: 41598_2025_5179_MOESM13_ESM.xlsx-Supplementary_Table_3-Unnamed_220

Genes (16): PGM1, CALM1, PHKG2, GAA, PHKG1, PHKB, PHKA1, PYGM, CALM2, GYG1, GYG2, PYGL, PYGB, CALM3, PHKA2, AGL
Column: 41598_2025_5179_MOESM13_ESM.xlsx-Supplementary_Table_3-Unnamed_221

Genes (18): FUT7, FUT2, B3GALT5, POFUT4, ST3GAL4, ST3GAL6, ST3GAL3, B3GALT4, B4GALNT2, FUT6, ST6GALNAC6, FUT9, B3GALT1, B3GALT2, FUT4, FUT3, FUT5, POFUT3
Column: 41598_2025_5179_MOESM13_ESM.xlsx-Supplementary_Table_3-Unnamed_224

Genes (37): ASPNAT, GFPT1, AGXT, GAD2, ADSS1, RIMKLB, NIT2, ALDH4A1, GLUD1, GLS2, ABAT, PPAT, RIMKLA, GPT2, IL4I1, GOT1, GOT2, GLUL, GAD1, ASPA, GLS, ADSS2, ADSL, GFPT2, GOT1L1, ALDH5A1, GLUD2, CPS1, ASNS, CAD, ASS1, GPT, ASL, FOLH1, ASRGL1, DDO, AGXT2
Column: 41598_2025_5179_MOESM13_ESM.xlsx-Supplementary_Table_3-Unnamed_227

Genes (26): JMJD7-PLA2G4B, PLA2G5, PLA2G2E, PLA2G4A, PLA2G2F, PLA2G2D, PLA2G10, PLA2G4F, PLAAT2, PLA2G4C, ACOX1, PLA2G12B, PLA2G12A, PLA2G4D, PLA2G4B, ACAA1, ACOX3, PLA2G6, PLAAT3, PLA2G2A, PLA2G4E, PLA2G2C, PLB1, PLA2G3, PLA2G1B, FADS2
Column: 41598_2025_5179_MOESM13_ESM.xlsx-Supplementary_Table_3-Unnamed_228

Genes (49): CYB5R1, CMAS, GNPDA1, GALK1, HEXB, UGP2, CHIA, UAP1, UXS1, GNE, HKDC1, NPL, GCK, GFPT2, CYB5R4, FPGT, CHIT1, GALE, PGM2, HK2, NANP, UGDH, GNPDA2, CYB5R2, GALK2, CYB5R3, UAP1L1, AMDHD2, HK3, HK1, GFPT1, PGM1, PGM3, GALT, NAGK, GNPNAT1, NANS, GMDS, PMM1, GPI, GFUS, GMPPA, PMM2, FCSK, MPI, RENBP, GMPPB, HEXA, CYB5R5
Column: 41598_2025_5179_MOESM13_ESM.xlsx-Supplementary_Table_3-Unnamed_229

Genes (61): PTGES2, PLA2G4C, CYP4F3, LTA4H, PLA2G12A, ALOX15B, CYP2E1, PLA2G12B, EPHX2, PLA2G2A, PLA2G2D, PLAAT3, PLB1, AKR1C3, PLA2G2E, CYP2C19, ALOX12B, PTGES3, PLA2G2F, PLA2G3, CYP4F2, TBXAS1, PLA2G2C, GGT5, PLA2G1B, CYP2C8, PLA2G4D, PTGR2, PLA2G5, GPX4, PTGR3, CYP2U1, CBR3, ALOX5, JMJD7-PLA2G4B, PTGES, CYP4F8, PLAAT2, CBR1, HPGD, ALOX12, PTGR1, CYP2B6, PTGS2, GGT1, PTGS1, HPGDS, PLA2G4E, CYP2C9, PTGDS, PLA2G4A, PTGIS, ALOXE3, CYP2J2, LTC4S, PLA2G4F, PLA2G10, PRXL2B, ALOX15, PLA2G6, PLA2G4B
Column: 41598_2025_5179_MOESM13_ESM.xlsx-Supplementary_Table_3-Unnamed_230

Genes (50): AZIN2, CKB, SMOX, AMD1, ALDH9A1, CKMT1A, MAOA, NOS3, ALDH4A1, MAOB, ARG1, LAP3, CKMT1B, GOT2, SAT1, HOGA1, GOT1, ODC1, ARG2, PYCR3, CKM, NOS1, NOS2, ALDH7A1, DAO, SMS, ALDH18A1, CNDP2, PYCR2, AGMAT, CARNS1, GATM, PYCR1, CKMT2, GOT1L1, SRM, SAT2, ALDH3A2, OAT, P4HA1, PRODH2, ALDH1B1, P4HA2, P4HA3, PRODH, ALDH2, CNDP1, GAMT, L3HYPDH, AOC1
Column: 41598_2025_5179_MOESM13_ESM.xlsx-Supplementary_Table_3-Unnamed_231

Genes (22): NOS3, GOT1, GLUL, CPS1, ARG2, ASL, NOS1, NOS2, GPT2, NAGS, GOT2, GOT1L1, GLS, ASS1, OTC, GPT, GLUD1, GLUD2, ACY1, ARG1, ABHD14A-ACY1, GLS2
Column: 41598_2025_5179_MOESM13_ESM.xlsx-Supplementary_Table_3-Unnamed_232

Genes (30): GUSB, UGT2B28, UGT2B17, UGT2A1, UGT2B7, UGT1A8, UGT1A6, UGT1A5, UGT2A3, UGT2B11, UGT2B4, UGT1A3, UGT1A4, UGDH, KL, UGT1A1, UGT1A10, ALDH3A2, UGT1A9, ALDH2, AKR1A1, UGT2A2, ALDH7A1, MIOX, ALDH9A1, UGT2B10, UGT1A7, ALDH1B1, UGT2B15, RGN
Column: 41598_2025_5179_MOESM13_ESM.xlsx-Supplementary_Table_3-Unnamed_233

Genes (31): ECHS1, AOC3, CNDP2, CARNS1, ACOX3, ALDH1B1, GAD2, DPYD, HADHA, CNDP1, ALDH7A1, HIBCH, ALDH2, EHHADH, ACADS, ALDH6A1, CSAD, SMOX, ABAT, MLYCD, ALDH3B1, DPYS, ALDH9A1, AOC2, UPB1, ALDH3A1, ALDH3B2, ALDH3A2, GAD1, ACOX1, GADL1
Column: 41598_2025_5179_MOESM13_ESM.xlsx-Supplementary_Table_3-Unnamed_234

Genes (27): ACOX1, HACD3, HACD1, SCP2, ELOVL6, ACOT4, ELOVL5, FADS2, FADS1, HSD17B12, TECR, ACOX3, HACD4, SCD, BAAT, ACAA1, ELOVL2, ELOVL7, SCD5, ELOVL3, ACOT2, ACOT7, HACD2, HSD17B4, ELOVL4, ELOVL1, ACOT1
Column: 41598_2025_5179_MOESM13_ESM.xlsx-Supplementary_Table_3-Unnamed_235

Genes (27): HADH, ACADS, EHHADH, ACAT1, L2HGDH, ABAT, ACSM2B, BDH1, ACAT2, HADHA, ACSM2A, HMGCS1, HMGCL, HMGCS2, ACSM1, ECHS1, GAD1, ACSM5, ACSM4, AACS, ACSM3, GAD2, OXCT2, OXCT1, ALDH5A1, HMGCLL1, ACSM6
Column: 41598_2025_5179_MOESM13_ESM.xlsx-Supplementary_Table_3-Unnamed_237

Genes (6): CYP1A2, CYP2A6, CYP2A7, XDH, NAT2, NAT1
Column: 41598_2025_5179_MOESM13_ESM.xlsx-Supplementary_Table_3-Unnamed_238

Genes (30): IDH2, MDH2, DLAT, IDH1, PC, DLST, IDH3A, FH, OGDHL, ACLY, PCK1, SUCLG2, SDHB, ACO1, ACO2, IDH3G, IDH3B, PDHA2, SDHD, SUCLG1, DLD, PCK2, CS, OGDH, PDHA1, MDH1, SDHA, PDHB, SUCLA2, SDHC
Column: 41598_2025_5179_MOESM13_ESM.xlsx-Supplementary_Table_3-Unnamed_239

Genes (51): DNMT3B, AHCYL2, SMS, MAT1A, GNMT, MTR, BHMT2, SRM, SDSL, KYAT3, AHCY, MAT2A, APIP, GOT1L1, MDH1, BCAT1, DNMT3A, CTH, MPST, GOT1, TST, AGXT2, CBS, MTAP, AHCYL1, GSS, DNMT1, AMD1, MRI1, LDHA, KYAT1, MDH2, ADI1, TAT, PHGDH, BHMT, GCLC, LACC1, ENOPH1, PSAT1, CDO1, GOT2, LDHB, GCLM, MAT2B, LDHAL6A, LDHC, LDHAL6B, BCAT2, IL4I1, SDS
Column: 41598_2025_5179_MOESM13_ESM.xlsx-Supplementary_Table_3-Unnamed_240

Genes (6): SRR, DAO, GLS, GLS2, DGLUCY, DDO
Column: 41598_2025_5179_MOESM13_ESM.xlsx-Supplementary_Table_3-Unnamed_241

Genes (70): GSTT2, GSTM1, ADH6, CYP2C9, ALDH3A1, GSTO1, UGT2A2, GSTT1, GSTA4, GSTM2, MAOA, ADH5, UGT2A1, MAOB, UGT1A4, MGST3, GSTA5, ADH1C, ADH7, FMO3, FMO4, UGT2B15, ADH4, UGT1A7, GSTA1, GSTM4, CYP2A6, UGT1A6, MGST1, GSTO2, CYP1A2, UGT2B11, CYP3A4, HPGDS, GSTA3, ALDH3B2, GSTM5, UGT2A3, UGT2B4, ADH1B, CYP2C19, UGT1A3, MGST2, FMO2, UGT2B10, ADH1A, CYP2E1, CYP3A5, FMO1, ALDH3B1, CYP2D7, GSTM3, UGT1A5, GSTK1, UGT2B17, CYP2B6, CYP2C8, UGT2B7, GSTP1, CYP2A7, AOX1, UGT2B28, GSTA2, FMO5, UGT1A8, UGT1A9, UGT1A10, GSTT2B, CYP2D6, UGT1A1
Column: 41598_2025_5179_MOESM13_ESM.xlsx-Supplementary_Table_3-Unnamed_242

Genes (80): GSTT2, GSTM2, UPP1, UGT1A7, CDA, IMPDH1, NME3, CMPK1, GSTA1, UGT1A10, NME1-NME2, RRM2B, GSTP1, UGT2B17, UPP2, GSTT1, GSTM3, UGT2A3, UGT1A1, ITPA, GUSB, NME7, TK1, DPYS, UGT2B15, HPRT1, RRM2, MGST3, UGT2A1, UMPS, UGT2A2, UGT2B28, RRM1, CES2, TPMT, TK2, UGT1A8, GMPS, UGT2B10, CYP2A6, DUT, UCK1, UPB1, TYMP, UGT1A4, DPYD, NME4, GSTA5, MGST1, CYP2E1, GSTM4, UGT1A9, GSTA4, GSTA3, NME2, XDH, NAT2, MPO, UGT2B7, NME1, UGT1A6, GSTO1, NAT1, NME6, CYP2A7, GSTM1, UCKL1, UGT1A3, UCK2, GSTT2B, GSTO2, IMPDH2, MGST2, UGT2B11, CYP3A4, GSTM5, CES1, UGT1A5, GSTA2, UGT2B4
Column: 41598_2025_5179_MOESM13_ESM.xlsx-Supplementary_Table_3-Unnamed_243

Genes (50): PLPP2, PLA2G12B, CEPT1, PLA2G5, GAL3ST1, PLA2G1B, PLA2G4C, ENPP2, PLA2G4A, PLD2, GDPD3, SELENOI, PAFAH1B2, PLA2G6, PAFAH1B3, PLA2G4E, PLA2G12A, PLA2G2E, ENPP6, PLA2G2F, PLD1, PEDS1-UBE2V1, LPCAT2, PLA2G2C, JMJD7-PLA2G4B, PLPP1, PLA2G2D, LPCAT1, PLA2G4B, PLA2G4F, CHPT1, GDPD1, PAFAH2, PAFAH1B1, PLA2G2A, PLAAT3, PLA2G10, PLB1, AGPS, TMEM86B, PLD4, PLA2G7, PEDS1, LPCAT4, PLA2G4D, PLD3, PLPP3, PLA2G3, UGT8, PLAAT2
Column: 41598_2025_5179_MOESM13_ESM.xlsx-Supplementary_Table_3-Unnamed_244

Genes (18): ACACB, CBR4, ACSL1, HTD2, MCAT, OLAH, OXSM, ACSBG2, MECR, ACACA, ACSL5, FASN, ACSL3, ACSF3, ACSBG1, ACSL6, ACSL4, HSD17B8
Column: 41598_2025_5179_MOESM13_ESM.xlsx-Supplementary_Table_3-Unnamed_245

Genes (43): ALDH1B1, ACSL6, ADH5, ACSBG2, ADH1B, ACSL1, ALDH2, ADH6, ACSBG1, ADH1C, ACAA1, ECI1, ADH4, ACOX1, ACADM, ACSL4, ACADL, ADH1A, GCDH, ACOX3, ECHS1, ACADS, ACADVL, ALDH9A1, HADHB, ACAT2, HADH, CPT2, CPT1A, ACAT1, HADHA, ACSL3, CPT1C, ALDH3A2, ALDH7A1, CPT1B, ACADSB, EHHADH, ACSL5, CYP2U1, ADH7, ACAA2, ECI2
Column: 41598_2025_5179_MOESM13_ESM.xlsx-Supplementary_Table_3-Unnamed_246

Genes (27): ACOT4, ELOVL2, PPT2, HACD1, ACOT2, ELOVL7, HADHB, HACD3, ACOT7, ACOT1, MECR, ECHS1, ELOVL5, PPT1, ELOVL4, ACAA2, HADHA, HACD2, ELOVL3, THEM4, HSD17B12, THEM5, HADH, HACD4, ELOVL1, TECR, ELOVL6
Column: 41598_2025_5179_MOESM13_ESM.xlsx-Supplementary_Table_3-Unnamed_247

Genes (27): AKR1C3, MOCS2, GCH1, MOCOS, PTS, TH, PAH, TPH1, MOCS1, GGH, GPHN, PCBD1, PCBD2, AKR1B1, ALPI, DHFR, AKR1B15, AKR1B10, QDPR, ALPP, ALPG, DHFR2, FPGS, ALPL, SPR, TPH2, CBR1
Column: 41598_2025_5179_MOESM13_ESM.xlsx-Supplementary_Table_3-Unnamed_248

Genes (34): HK2, ALDOA, PFKFB3, PMM1, ENOSF1, AKR1B15, FBP2, FBP1, GMPPB, PFKFB4, AKR1B1, TIGAR, ALDOC, FPGT, PFKFB1, PMM2, GMPPA, PFKP, HKDC1, ALDOB, SORD, HK3, MPI, GFUS, PFKM, PFKL, FCSK, GMDS, HK1, TPI1, PFKFB2, AKR1B10, TKFC, KHK
Column: 41598_2025_5179_MOESM13_ESM.xlsx-Supplementary_Table_3-Unnamed_249

Genes (32): PGM1, PFKL, GALM, G6PC1, GAA, AKR1B1, UGP2, PGM2, LALBA, PFKP, SI, GLA, B4GALT1, GALT, MGAM, AKR1B10, G6PC3, HKDC1, PFKM, HK1, MGAM2, GCK, GALE, HK3, HK2, AKR1B15, LCT, GALK1, GLB1, B4GALT2, GANC, G6PC2
Column: 41598_2025_5179_MOESM13_ESM.xlsx-Supplementary_Table_3-Unnamed_250

Genes (57): GPX3, GSTA3, GPX4, LANCL1, GSR, LAP3, GSTM3, GSTM4, GSS, GSTT2B, MGST3, CHAC2, MGST2, GPX7, ODC1, GGT7, GSTA2, GSTO1, GPX8, OPLAH, GCLC, GSTT1, GPX2, TXNDC12, SMS, IDH1, GPX1, PGD, GGT5, GGT1, GSTA4, GCLM, RRM1, RRM2, GSTP1, SRM, NAT8, CHAC1, HPGDS, GGCT, G6PD, RRM2B, GSTO2, GSTT2, GPX5, GSTK1, IDH2, PRDX6, GSTM2, GSTA5, ANPEP, GSTM5, GGT6, GPX6, MGST1, GSTM1, GSTA1
Column: 41598_2025_5179_MOESM13_ESM.xlsx-Supplementary_Table_3-Unnamed_251

Genes (63): DGKQ, DGKB, DGKK, PLPP1, PNLIPRP3, ALDH9A1, LPL, PNLIPRP1, MBOAT2, AKR1B10, AGPAT1, DGKI, PNPLA2, PLPP5, GLYCTK, AGPAT2, DGKH, DGKA, GPAM, GPAT3, LIPC, PNLIP, LPIN3, AGPAT3, MOGAT1, AGPAT5, PNPLA3, DGKG, MOGAT2, AKR1B1, GPAT4, MGLL, CEL, ABHD16A, GPAT2, GK, TKFC, DGKE, GK2, PNLIPRP2, DGKZ, LIPF, AGPAT4, ALDH1B1, LIPG, ALDH7A1, PLPP2, AKR1A1, AGK, PLPP3, MBOAT1, LCLAT1, PLPP4, GLA, AKR1B15, ALDH3A2, ALDH2, LPIN1, MOGAT3, DGKD, LPIN2, DGAT1, DGAT2
Column: 41598_2025_5179_MOESM13_ESM.xlsx-Supplementary_Table_3-Unnamed_252

Genes (99): PEMT, GPAT2, ETNK2, PLAAT3, LPCAT3, PGS1, LPCAT4, PLA2G4B, DGKA, ACHE, AGPAT2, PISD, DGKI, JMJD7-PLA2G4B, PLB1, GPAM, LPCAT1, ETNK1, PLA2G6, ETNPPL, DGKB, PLA2G4C, LPCAT2, CHKA, ADPRM, PLPP1, GPD1L, PCYT1A, DGKE, PTDSS2, PLA2G12A, PLA2G4A, SELENOI, CDIPT, GPD2, PLD3, MBOAT2, LCLAT1, PLA2G12B, PLA2G2A, CDS1, LYPLA1, LCAT, MBOAT7, GPD1, DGKK, PLA2G3, PLA2G2F, CDS2, CRLS1, TAFAZZIN, PLAAT2, GPAT3, LPGAT1, PTDSS1, AGPAT5, PLPP2, LYPLA2, PNPLA7, AGPAT4, DGKQ, LPIN3, CEPT1, CHKB, PHOSPHO1, GNPAT, DGKG, AGPAT1, PLPP3, GPCPD1, PLA2G10, PLPP4, PLPP5, CHPT1, PLA2G15, PLD1, CHAT, PLA2G2E, AGPAT3, PLA2G4F, DGKD, PLD4, LPIN2, PLA2G4E, PLA1A, PLA2G1B, PLA2G2D, PCYT2, PNPLA6, GPAT4, PLA2G2C, MBOAT1, PLA2G4D, DGKH, LPIN1, PLA2G5, PCYT1B, PLD2, DGKZ
Column: 41598_2025_5179_MOESM13_ESM.xlsx-Supplementary_Table_3-Unnamed_253

Genes (39): GCAT, GATM, PGAM4, MAOA, DLD, SDS, PGAM1, GRHPR, BPGM, SRR, AGXT, PSAT1, PHGDH, MAOB, ALAS2, GNMT, SARDH, SHMT1, DAO, AGXT2, DMGDH, GLYCTK, SDSL, ALAS1, PIPOX, GAMT, GCSH, PSPH, SHMT2, AOC2, GLDC, CTH, CHDH, AMT, CBS, AOC3, BHMT, ALDH7A1, PGAM2
Column: 41598_2025_5179_MOESM13_ESM.xlsx-Supplementary_Table_3-Unnamed_254

Genes (67): GCK, PGAM2, GAPDH, PKM, HK3, ALDH3B1, ALDH2, PGK2, LDHA, ALDH3B2, AKR1A1, TPI1, ALDH3A2, ENO1, PGM2, ADH1C, LDHAL6B, DLAT, BPGM, PKLR, PDHB, ADH1A, ALDOC, PDHA1, G6PC1, ADPGK, PDHA2, PGM1, PCK2, ADH7, GPI, PCK1, ADH5, G6PC2, ADH1B, ENO2, ENO4, ACSS2, ENO3, ADH4, LDHC, ALDH9A1, PGAM4, DLD, ACSS1, ALDOB, PGAM1, ALDOA, GAPDHS, PFKP, PFKM, LDHAL6A, LDHB, HK1, HKDC1, PGK1, G6PC3, HK2, GALM, FBP1, ALDH1B1, MINPP1, PFKL, ADH6, ALDH3A1, ALDH7A1, FBP2
Column: 41598_2025_5179_MOESM13_ESM.xlsx-Supplementary_Table_3-Unnamed_255

Genes (21): CHSY3, CHSY1, B3GAT3, CHST12, CHPF, DSE, CHST3, CHPF2, CSGALNACT1, XYLT2, DSEL, CSGALNACT2, CHST11, CHST15, B3GALT6, CHST13, CHST14, CHST7, XYLT1, B4GALT7, UST
Column: 41598_2025_5179_MOESM13_ESM.xlsx-Supplementary_Table_3-Unnamed_256

Paper: PMC12216186 (part 2 of 3)
